Gene lists read by software from the paper's tables and supplementary files (Rummagene). Names were converted to human gene symbols, whatever the organism studied; row order is not kept.

Genes (85): VWF, ANKRD26, F10, PROZ, F5, HPS1, TBXA2R, WAS, FGG, MPL, BLOC1S3, PROC, PLG, CYCS, MCFD2, HPS4, CYP4F2, LYST, GP1BB, F8, ITGA2B, RBM8A, SERPINF2, ZFPM2, PTGS2, P2RY12, TUBB1, ABCG2, AP3B1, SERPINE1, SLC44A2, SERPINC1, LMAN1, TBXAS1, HOXA11, CES1, ABCB1, F9, PLA2G4A, CYP2C9, SERPIND1, HIVEP1, F2, SERPINA1, ITGB3, GP9, FLNA, F11, FGB, THPO, PROCR, TFPI, HPS3, PEAR1, FLI1, TSPAN15, CYP3A4, MYH9, PROS1, GGCX, HRG, HPS5, FGA, NBEAL2, F13A1, BLZF1, GATA1, PLAU, NME7, ADAMTS13, DTNBP1, GP6, F13B, SMAP1, KLKB1, RUNX1, NBEA, MTHFR, F7, HPS6, GP1BA, CYP2C19, PLAT, VKORC1, KNG1
Column: JCLA-36-e24349-s001.docx-0-Abbreviations
Caption: blood for second‐generation sequencing: 86 genes related to thrombosis and hemostasis (Supplementary file: Table **1**)  Supplementary Material  Click here for additional data file

Paper: PMC9102670
